Gene lists read by software from the paper's tables and supplementary files (Rummagene). Names were converted to human gene symbols, whatever the organism studied; row order is not kept.

Genes (22): AP1B1 AP3B1 AP3M1 ATG3 CUL4B DRG1 DRG2 MOV10 MTCH2 PANK4 PGP PPM1G PPME1 PPP5C RRBP1 RUFY1 STK26 TBK1 TXLNG UBA6 UHRF1 WDR44
Column: joces-138-264075-s1.pdf-3-P_5

Genes (112): ACLY AGO2 ANLN ANXA5 AP1B1 AP2A1 AP3B1 AP3M1 ATG3 BAG2 BZW1 CAP1 CAPN2 CASC3 CCAR1 CCNB1 CCNK CDC42 CDC5L CDK12 CDK13 CNOT2 CSN2 CSNK2B CUL4B DHX29 DHX57 DLG1 DNM2 DNMT1 DOCK7 DRG1 DRG2 EIF3K ENAH FOXC1 GGA2 GSTP1 GYS1 HAT1 HLTF HMGB1 HMMR IKBKG KIF23 KIF2A LARP7 LUZP1 MAVS MCM2 MDC1 MOV10 MTCH2 NAT10 NELFA NFKB1 NFKB2 NFXL1 NR3C1 NUB1 NUMB NUP50 OLA1 OSBP PANK4 PARD3 PGAM1 PGP PI4KA PLCB3 PPM1G PPME1 PPP1CA PPP1CB PPP5C PRCC RBM27 RBM5 RRBP1 RRP1B RSU1 RTN3 RUFY1 RUFY3 SPCS2 SRP68 SRP72 SRSF6 STAG2 STK26 SUPT6H TAB1 TBCE TBK1 TCF25 TNPO3 TOP3B TP53BP2 TPR TPT1 TRAPPC14 TSEN34 TSN TXLNG UBA6 UHRF1 VBP1 WBP11 WDR44 WDR77 XPO7 ZC3H4
Column: joces-138-264075-TableS1.xlsx-Supplementary_Table_1-Unnamed_1

Genes (73): AGO2 ANXA5 AP1B1 AP3B1 AP3M1 ATG3 BAG2 BZW1 CAP1 CASC3 CDK13 CUL4B DHX29 DHX57 DLG1 DNMT1 DOCK7 DRG1 DRG2 EIF3K ENAH FOXC1 GGA2 GSTP1 GYS1 HAT1 HLTF HMGB1 HMMR IKBKG KIF2A LARP7 LUZP1 MAVS MDC1 MOV10 MTCH2 NCKIPSD NFKB1 NFKB2 NFXL1 NR3C1 NUB1 NUMB PANK4 PARD3 PGP PLCB3 PPM1G PPME1 PPP5C RBM27 RBM5 RRBP1 RRP1B RSU1 RTN3 RUFY1 RUFY3 STAG2 STK26 TAB1 TBK1 TCF25 TOP3B TP53BP2 TSN TXLNG UBA6 UHRF1 WDR44 XPO7 ZC3H4
Column: joces-138-264075-TableS2.xlsx-Supplementary_Table_2-Unnamed_1

Genes (27): AP1B1 AP3B1 AP3M1 ATG3 CAPN2 CUL4B DRG1 DRG2 GGA2 HLTF IKBKG MOV10 MTCH2 NCKIPSD PANK4 PGP PPM1G PPME1 PPP5C RRBP1 RUFY1 STK26 TBK1 TXLNG UBA6 UHRF1 WDR44
Column: joces-138-264075-TableS3.xlsx-Supplementary_Table_3-Unnamed_1

Genes (30): AP1B1 AP3B1 AP3M1 ATG3 CAPN2 CUL4B DRG1 DRG2 GGA2 HLTF IKBKG MOV10 MTCH2 NCKIPSD PANK4 PEX19 PEX5 PGP PPM1G PPME1 PPP5C RRBP1 RUFY1 STK26 TBK1 TXLNG UBA6 UHRF1 WDR44 ZNF512
Column: joces-138-264075-TableS6.xlsx-Supplementary_Table_6-Gene_name

Paper: PMC12752496
